Paper: PMC7914022 (part 1 of 2)
Gene lists read by software from the paper's tables and supplementary files (Rummagene). Names were converted to human gene symbols, whatever the organism studied; row order is not kept.

Column: main.nxml--TFs
Caption: STAT6 in more than one independent samples. Summary of the result is shown in **Table 2**  Summary of binding of different transcription factors in more than one cell line at the putative promoters of deregulated lncRNA in SARS-CoV-2 infected cellsIRF1IRF3IRF4STAT1STAT3STAT5AMYC
Genes (7): IRF1, IRF3, IRF4, MYC, STAT1, STAT3, STAT5A

Column: mmc1.xlsx-Supp_Table_S2A-S2B-Supplementary_Table_SXT2B_Unique_genes_lncRNAs_in_different_categoried_devide_from_Supplementary_Table_SXT2A
Caption: Supplementary Table _Revised.xlsx
Genes (37): BUD13, CELF4, CSTF2, CSTF2T, DDX3X, EIF3D, ELAVL2, FBL, FUS, GRWD1, HNRNPA1, HNRNPF, HNRNPK, HNRNPU, IGF2BP3, LARP4, LSM11, MBNL2, MOV10, NCBP2, NKRF, PPIG, RBM10, RBM15, RBM6, RBMX, SPPL3, SRSF1, SUGP2, TAF15, TIA1, TP53, U2AF1, U2AF2, UCHL5, UPF1, WDR33

Column: mmc1.xlsx-Supp_Table_S2A-S2B-Unnamed_15
Caption: Supplementary Table _Revised.xlsx
Genes (193): ACIN1, ADAM8, ADAR, AFDN, AGGF1, AGO1, AGO2, AGO3, AGO4, AKAP8L, ALKBH5, AQR, ATG3, ATXN2, BAX, BCCIP, BCL2, BCL2L1, BIRC7, BMP2, BUD13, CAPRIN1, CASP3, CASP8, CDC40, CELF4, COIL, CPSF1, CPSF2, CPSF3, CPSF4, CPSF6, CPSF7, CSTF2, CSTF2T, DDX24, DDX3X, DDX42, DDX54, DDX55, DDX59, DDX6, DGCR8, DHX30, DIS3, DKC1, EIF3D, EIF3H, EIF4A3, EIF4G2, ELAVL1, ELAVL2, EWSR1, EZH2, FAM120A, FASTKD4, FBL, FKBP4, FMR1, FOS, FSTL4, FTO, FUBP3, FUS, FXR1, FXR2, GAGE6, GNL3, GPKOW, GRSF1, GRWD1, GTF2A1, HDAC9, HFM1, HIF1A, HLTF, HNRNPA1, HNRNPF, HNRNPK, HNRNPU, HNRNPUL1, IGF2BP1, IGF2BP2, IGF2BP3, IL1RAPL1, ILF3, KCND3, KHSRP, LARP4, LARP7, LIN28A, LIN28B, LOXL2, LSM11, MATR3, MBNL1, MBNL2, MDM2, METAP2, MOV10, MTPAP, MUC4, MYLIP, NACAD, NCBP2, NDUFAF2, NFE2L2, NKRF, NOL12, NOLC1, NPM1, NSUN2, NUDT21, PABPC3, PCBP2, PIK3CA, POLR2G, POP4, PPIG, PPIL4, PRPF6, PRPF8, PSPC1, PTBP1, PTPRN2, PUM2, PUS1, QKI, RBFOX2, RBM10, RBM15, RBM22, RBM39, RBM5, RBM6, RBMX, RBPMS, RC3H1, RNMT, RNPS1, RPP21, RPP38, RPS11, RPS3, RTCB, SAFB2, SBDS, SERBP1, SF3A3, SF3B1, SF3B4, SLBP, SLTM, SMARCA2, SMARCA4, SMNDC1, SND1, SP1, SPPL3, SRSF1, SRSF2, SRSF3, SRSF4, SRSF5, SRSF6, SRSF7, SRSF9, SSB, SUGP2, SUPV3L1, TAF15, TARBP2, TARDBP, TIA1, TIAL1, TNRC6A, TRA2A, TRIM52, U2AF1, U2AF2, U2SURP, UCHL5, UPF1, WDR33, XPO5, XRCC6, XRN2, YTHDF1, YTHDF2, YWHAG, ZC3H7B, ZFP36, ZNF622

Column: mmc1.xlsx-Supp_Table_S2A-S2B-Unnamed_18
Caption: Supplementary Table _Revised.xlsx
Genes (2413): AAAS, AAGAB, ABCA2, ABCA5, ABCB8, ABCC10, ABCC3, ABCD1, ABCF2, ABHD1, ABHD16B, ABI3, ABR, ACADVL, ACHE, ACIN1, ACKR3, ACP2, ACP4, ACSF3, ACTB, ACTG1, ACTN4, ACTR1B, ADAM8, ADAMTSL4, ADAP1, ADARB2, ADAT1, ADCK2, ADCK5, ADCY1, ADCY4, ADCY6, ADD1, ADGRB1, ADGRE2, ADGRE3, ADGRL1, ADHFE1, ADISSP, ADM5, ADORA1, ADRM1, ADSS1, AEN, AFDN, AGAP2, AGBL5, AGER, AGFG2, AGPAT1, AGPAT3, AHDC1, AHNAK, AHNAK2, AHRR, AIRE, AJM1, AJUBA, AKAP13, AKAP8, AKAP8L, AKT1, AKT1S1, ALDH16A1, ALDH3B1, ALDH3B2, ALDOA, ALDOC, ALG3, ALKBH1, ALKBH4, ALKBH5, ALKBH6, ALPK3, AMDHD2, AMOTL2, AMPD1, ANAPC15, ANAPC2, ANG, ANGPTL6, ANKDD1A, ANKHD1-EIF4EBP3, ANKRD11, ANKRD13D, ANKRD23, ANKRD24, ANKRD35, ANKRD39, ANKS3, ANO1, ANO2, ANO8, ANO9, ANP32B, ANP32E, ANTKMT, ANXA2, ANXA9, AP1G1, AP1G2, AP1S1, AP2A1, AP2A2, AP2S1, AP3S2, AP4M1, AP4S1, AP5B1, APBB2, APBB3, APCDD1L, APH1A, APOC1, APOE, APRT, ARAF, ARAP1, ARCN1, ARF3, ARFGAP2, ARFRP1, ARHGAP12, ARHGAP39, ARHGAP4, ARHGAP45, ARHGAP5, ARHGDIA, ARHGEF1, ARHGEF10, ARHGEF17, ARHGEF19, ARID3B, ARL16, ARL2, ARL6IP4, ARL8A, ARNT, ARPC1A, ARPC1B, ARPC4, ARPC5L, ARRB1, ARRDC1, ARRDC3, ARSG, ASB6, ASIC1, ASIC3, ASIC4, ASL, ASPDH, ASPG, ASTN2, ATAT1, ATF4, ATF5, ATF6B, ATG16L2, ATG4D, ATN1, ATOSA, ATP1A1, ATP2A1, ATP2B4, ATP4A, ATP5F1E, ATP5MC1, ATP5ME, ATP6V0B, ATP6V0C, ATP6V1C2, ATP9A, ATPSCKMT, ATXN7L3, AUNIP, AURKA, B3GAT3, B3GNT8, B4GALT2, B4GALT5, B4GALT7, B9D1, BACC1, BAD, BAG5, BAHCC1, BAIAP2, BAIAP3, BANF1, BANP, BAX, BAZ2A, BBC3, BBLN, BBS1, BCAP31, BCAR1, BCAS2, BCAT2, BCKDHA, BCKDK, BCL2L1, BCL2L12, BCL2L2-PABPN1, BCL3, BCL9, BCL9L, BDH1, BEST2, BGLAP, BHLHE23, BICDL2, BICRA, BIRC7, BLOC1S3, BLVRB, BNIP1, BNIPL, BOLA1, BOLA2B, BOP1, BORCS8-MEF2B, BPI, BPTF, BRAT1, BRD3, BRD9, BRF1, BRMS1, BRPF3, BRSK1, BSCL2, C12orf57, C14orf93, C17orf58, C17orf67, C19orf33, C19orf53, C19orf73, C19orf81, C1QL4, C1orf159, C1orf56, C2, C21orf58, C2orf76, C4A, C8G, C8orf76, C8orf82, C9orf50, C9orf78, CA11, CA14, CABLES2, CABP4, CACNA1G, CACNB3, CACNG1, CACNG4, CACNG8, CADM4, CALM1, CALML4, CALR, CAMTA2, CANT1, CANX, CAP2, CAPN12, CAPNS1, CAPRIN1, CARD19, CARM1, CARNS1, CASKIN2, CATSPERG, CBFA2T3, CBS, CBX1, CBX2, CBX5, CBX8, CBY3, CC2D1A, CCDC106, CCDC137, CCDC148, CCDC159, CCDC166, CCDC167, CCDC170, CCDC183, CCDC22, CCDC33, CCDC78, CCDC85B, CCDC88C, CCDC89, CCDC9, CCDC97, CCND1, CCNF, CCNL2, CCNY, CCT5, CD160, CD27, CD276, CD2BP2, CD37, CD58, CD63, CD68, CD79A, CD79B, CDC20, CDC25B, CDC42BPG, CDC42EP2, CDC42EP5, CDC42SE1, CDH15, CDH24, CDH4, CDHR2, CDK10, CDK16, CDK18, CDK2, CDK3, CDK4, CDK5, CDK5RAP3, CDK9, CDKN2A, CDKN2D, CDT1, CEBPB, CELF2, CELF3, CELSR2, CEMP1, CENATAC, CENPB, CEP112, CEP170B, CEP85, CEP95, CERS1, CERS2, CERS5, CFAP119, CFAP410, CFAP61, CFB, CFD, CFL1, CGB7, CGN, CHCHD6, CHD2, CHD6, CHEK2, CHERP, CHID1, CHKA, CHLSN, CHMP1A, CHMP2A, CHMP4A, CHPF, CHPF2, CHRAC1, CHRM4, CHRNA4, CHTF18, CHTF8, CHTOP, CIAO1, CIAO3, CIC, CIDEB, CILP2, CIMIP1, CIMIP2A, CIPC, CISD3, CIZ1, CKAP5, CKB, CKM, CKS1B, CLASRP, CLCF1, CLCN2, CLDN15, CLDN3, CLDN4, CLDN6, CLDN7, CLDND2, CLEC18B, CLIC3, CLIP3, CLK2, CLK3, CLMB, CLN6, CLPTM1, CLPTM1L, CLTB, CMIP, CNIH2, CNNM3, CNOT1, CNOT3, CNOT6, CNPY4, CNST, CNTD1, CNTNAP2, CNTROB, COA3, COG8, COIL, COL18A1, COL1A1, COL20A1, COL22A1, COL26A1, COL5A1, COL5A3, COL6A1, COL6A2, COL9A3, COMMD4, COMMD5, COPE, COPS6, COPZ1, COPZ2, COQ8B, CORO1B, COX19, COX5B, COX6B2, COX6C, COX7A1, COXFA4L2, CPLX3, CPNE7, CPSF1, CPT1A, CPT1C, CRAT, CRCP, CREB3, CREB3L3, CREB3L4, CRELD1, CRIM1, CRIP1, CRIP2, CRLF1, CRTC2, CRTC3, CRY2, CSAD, CSDE1, CSH1, CSHL1, CSK, CSKMT, CSNK1D, CSNK2A1, CSPG4, CSRNP2, CSRP1, CSTB, CSTF1, CSTPP1, CTCFL, CTDNEP1, CTDSP1, CTNNA1, CTNND2, CTNS, CTRB1, CTRL, CTSD, CTSH, CTSK, CTSW, CTSZ, CTTN, CTU2, CUEDC1, CUL4B, CUL7, CUX1, CXCR5, CYB561, CYBA, CYBC1, CYC1, CYP4F11, CYSRT1, CYTH2, DAPK3, DBI, DBNDD1, DBNL, DBP, DCLK1, DCST1, DCST2, DCTN2, DCUN1D4, DDB2, DDIT3, DDRGK1, DDX23, DDX39A, DDX41, DDX42, DDX49, DDX5, DDX6, DEAF1, DECR1, DEDD2, DEF8, DEGS2, DENND2C, DENND4B, DGAT1, DGCR8, DGKZ, DHCR24, DHPS, DHRS1, DHRS13, DHX34, DHX40, DIDO1, DIP2C, DKKL1, DLG4, DLK2, DLX3, DMAC2, DMPK, DMWD, DMXL2, DNAH2, DNAJB12, DNAJB13, DNAJB5, DNAJC5, DNM1, DNM2, DOC2A, DOCK6, DOCK8, DOK3, DOK7, DOLPP1, DOP1B, DPEP1, DPF1, DPF2, DPH2, DPH7, DPM2, DPM3, DPP3, DPP7, DPY19L4, DRC10, DRC4, DRC8, DRD4, DRG1, DSCAM, DSCAML1, DSTN, DVL2, DXO, DYNC2I2, DYNLL2, DYNLRB2, E2F4, EBAG9, ECM1, EDC3, EDC4, EDF1, EED, EEF1A2, EEF1D, EEF1G, EEIG1, EEIG2, EFCAB13, EFCAB3, EFEMP2, EFNA1, EFNB3, EGLN2, EHBP1L1, EHD1, EHMT1, EIF1AD, EIF2AK1, EIF2B4, EIF3B, EIF3C, EIF3CL, EIF3G, EIF4A1, EIF4B, EIF4EBP3, EIF4ENIF1, EIF4G1, EIF5A, EIPR1, ELL, ELMO2, ELMO3, ELOC, ELOVL1, ELP5, EMC10, EMC6, EMC9, EME2, EMG1, EMILIN3, EML3, EML6, EMP2, EMP3, EMX1, ENDOG, ENDOV, ENG, ENO2, ENO3, ENSA, ENTPD8, EOLA1, EOLA2, EP400, EPHA2, EPHA4, EPHB3, EPHB4, EPN1, EPN2, EPN3, EPOR, EPPK1, EPS8L1, ERAL1, ERBB3, ERCC1, ERCC2, ERF, ERICH6, ERLN, ESPN, ESRP1, ESRP2, ESYT1, ETFA, ETFB, ETNK2, ETS2, EVL, EVPL, EXD3, EXOC3, EXOC3L1, EXOC7, EXOSC4, FAAP100, FADS1, FAIM2, FAM120B, FAM131A, FAM168A, FAM174B, FAM178B, FAM186B, FAM193B, FAM219A, FAM89B, FANCA, FARP2, FARSA, FASTK, FAU, FBLN7, FBXL16, FBXL19, FBXL8, FBXO24, FBXO46, FBXW2, FBXW4, FBXW5, FBXW9, FCGRT, FCHO1, FDPS, FDX2, FEM1B, FERMT3, FGF8, FGFR3, FGFR4, FHOD1, FIBP, FIMP1, FIS1, FIZ1, FKBP2, FKBP8, FKRP, FLAD1, FLT3LG, FMN2, FMNL1, FMNL3, FN3K, FNDC11, FNDC5, FOLR2, FOSL1, FOSL2, FOXA3, FOXH1, FOXK2, FOXP3, FPGS, FREY1, FRMD8, FSCN2, FSD1, FTCD, FTL, FTSJ3, FUS, FUZ, FXYD3, FZR1, GABARAP, GABPB1, GABPB2, GABRB1, GADD45GIP1, GAL, GAL3ST3, GAL3ST4, GALK1, GALNS, GALNT6, GALR2, GAN, GANAB, GAPDHS, GARIN5A, GARIN5B, GART, GAS6, GATA3, GATA5, GATD3, GBX1, GDF11, GDF15, GDPD1, GET1, GET3, GFER, GFUS, GGPS1, GH1, GH2, GID8, GIGYF1, GINS2, GIPC1, GIPR, GJC3, GLG1, GLI4, GLYR1, GMEB2, GMPPA, GMPR2, GNAS, GNB2, GNB5, GNG13, GNG3, GNGT2, GNL1, GNPTG, GOLGA2, GOLGA6A, GOLGA6C, GOLM1, GOLT1A, GOSR2, GP1BA, GPAA1, GPATCH2L, GPATCH4, GPC2, GPD1, GPHRA, GPHRB, GPI, GPR107, GPR152, GPR37L1, GPR84, GPS2, GPSM1, GPSM3, GPT, GPX4, GRAMD1A, GRB2, GREB1, GRHL2, GRIK5, GRIN1, GRIN2D, GRINA, GRIPAP1, GRK2, GRK5, GRK6, GSE1, GSK3A, GSK3B, GSTZ1, GTF2I, GTF2IRD1, GYS1, H2AC18, H2AC20, H2AC21, H2BC13, H2BC21, H2BC5, H3-3B, H3C15, H4C4, HAGHL, HAS1, HAS3, HAUS8, HCFC1R1, HDAC5, HDAC7, HDDC2, HDGFL3, HELZ, HELZ2, HERC1, HEXD, HEXIM1, HFM1, HGH1, HGS, HIGD2A, HIPK4, HIRIP3, HM13, HMGB1, HNRNPA1, HNRNPA3, HNRNPAB, HNRNPD, HNRNPU, HNRNPUL1, HNRNPUL2, HOMER3, HOOK2, HOXB1, HOXB7, HOXB8, HRAS, HRC, HRH3, HSCB, HSD17B14, HSD3B7, HSF1, HSF4, HSF5, HSH2D, HSP90AB1, HSPA12B, HSPB1, HSPB6, HSPBP1, HUWE1, ICAM2, ICAM3, IDH2, IDH3G, IER2, IER5L, IFITM10, IFT140, IFT88, IGDCC4, IGF1R, IGF2BP1, IGF2BP2, IGF2BP3, IGFALS, IGFLR1, IGFN1, IGHMBP2, IGSF3, IL11, IL17C, IL18BP, IL27RA, IL34, IL4I1, INAFM1, INCA1, INF2, INHA, INKA2, INO80B, INO80E, INPP5K, INPPL1, INTS1, INTS11, INTS2, INTS3, INTS6, IPO4, IQCE, IRF2BP1, IRF3, IRF9, IRS1, ISG20, ISOC2, ISYNA1, ITGA10, ITGA3, ITGAL, ITGB4, ITGB7, ITPK1, ITPKC, JMJD4, JMJD8, JOSD2, JPH3, JPH4, JRK, JTB, JUNB, KANK2, KARS1, KASH5, KAT5, KAT6B, KAT8, KCNC3, KCNH3, KCNJ12, KCNJ14, KCNK6, KCNK7, KCNN1, KCNQ2, KCTD18, KCTD21, KDELR1, KDM2A, KDM5C, KDM6B, KHNYN, KIAA0513, KIAA0753, KIF22, KIF7, KIFC2, KISS1, KLC2, KLC3, KLF10, KLHDC3, KLHDC4, KLHL22, KLHL25, KLHL26, KLK11, KLK12, KLK14, KLK6, KLK7, KMT2A, KMT2E, KMT5C, KPNA2, KPNB1, KPTN, KRCC1, KREMEN1, KRI1, KRT15, KRT18, KRT19, KRT8, KRT80, KYAT1, LAD1, LAGE3, LAMA5, LAMTOR1, LAMTOR4, LARGE2, LAT2, LBX2, LCAT, LCN12, LCNL1, LDB1, LDHD, LDLR, LENEP, LENG1, LENG8, LENG9, LEPR, LETM1, LFNG, LGI4, LGR6, LIG1, LIMD2, LIME1, LIN37, LIN7B, LINGO2, LIX1L, LKAAEAR1, LLGL2, LLPH, LMAN1L, LMF1, LMNB2, LMNTD2, LMTK1, LMTK3, LMX1B, LNX2, LPCAT3, LPIN3, LRATD2, LRCH4, LRFN3, LRFN4, LRP1, LRP10, LRPAP1, LRRC14, LRRC24, LRRC26, LRRC37A3, LRRC41, LRRC46, LRRC4B, LRRC56, LRRC75A, LRRC8A, LRRN2, LRSAM1, LRTOMT, LRWD1, LSM14B, LSR, LTB4R, LTB4R2, LTBP3, LTBP4, LTBR, LTC4S, LTO1, LY6E, LY6H, LYPD2, LYSMD1, MACROD1, MAF1, MAFK, MAL, MAMDC4, MAML1, MAN1B1, MAN2B1, MAN2C1, MAP2K2, MAP3K11, MAP3K12, MAP3K3, MAPK15, MAPK7, MAPK8IP1, MAPK8IP3, MARF1, MARK4, MAST2, MAST3, MATCAP1, MATR3, MAZ, MBD6, MBLAC1, MBOAT7, MBTD1, MC1R, MCL1, MCM3AP, MCM7, MCRS1, MDK, MDM4, MDP1, MEA1, MEAK7, MED16, MED22, MED25, MED29, MEF2B, MEIS3, MEN1, MEPCE, METRN, METRNL, METTL16, METTL26, METTL27, METTL2A, MFAP4, MFSD12, MGAT1, MGAT4B, MGRN1, MIA, MICAL3, MICALL2, MICOS10, MIF, MIGA2, MIMS1, MINDY1, MLLT11, MLLT6, MLPH, MLXIPL, MMAB, MMEL1, MMP14, MMP16, MNT, MOB2, MOGAT3, MOGS, MORF4L1, MPG, MPND, MPPED1, MRC2, MRGBP, MRI1, MRM2, MRNIP, MROH1, MROH6, MRPL10, MRPL12, MRPL20, MRPL21, MRPL27, MRPL38, MRPL41, MRPL49, MRPL52, MRPS12, MRPS18A, MRPS2, MRPS21, MRPS23, MRPS34, MSI2, MTA1, MTA2, MTCH1, MTFR1L, MTG2, MTHFS, MTMR11, MTSS1, MTSS2, MUC1, MUC12, MUC4, MUC6, MUS81, MVD, MVP, MXD3, MXRA8, MYBBP1A, MYBPC2, MYC, MYG1, MYH14, MYL11, MYL5, MYL6, MYL6B, MYO5C, MYO9B, MYPOP, MYT1, MZF1, MZT2B, N4BP3, NAA10, NAA38, NAALADL1, NAB2, NABP2, NACC1, NANS, NAPA, NAPRT, NAPSA, NAT14, NAT16, NAT9, NAV1, NAXE, NBL1, NBPF1, NBPF10, NBPF11, NBPF15, NBPF9, NCALD, NCCRP1, NCOA5, NCOR2, NDOR1, NDUFA13, NDUFA3, NDUFB10, NDUFB2, NDUFB4, NDUFB7, NDUFS6, NDUFS8, NDUFV3, NECTIN2, NEDD8, NEDD8-MDP1, NEIL1, NEK8, NELFB, NELFCD, NELFE, NEURL4, NFASC, NFATC2, NFATC3, NFATC4, NFE2L1, NGFR, NHERF1, NHERF2, NHP2, NIBAN2, NINJ1, NIPSNAP1, NKAIN4, NKD2, NKG7, NKPD1, NMB, NMD3, NME1, NME3, NOL3, NOP14, NOP16, NOP53, NOP9, NOSIP, NOTCH3, NOXO1, NPEPL1, NPFF, NPM1, NPM3, NPRL3, NPTN, NR1H2, NR1H3, NR2F1, NR2F2, NRAS, NRBP2, NRN1L, NSD1, NSMCE2, NSMF, NSUN5, NTF4, NTHL1, NTMT1, NTN3, NTN5, NTSR1, NTSR2, NUBP2, NUCB1, NUCKS1, NUCLEOLIN, NUDT1, NUDT16L1, NUDT17, NUDT22, NUMBL, NUP160, NUP188, NUP62, NUTF2, NXPH3, NXPH4, OAZ1, OAZ2, OBSCN, OBSL1, ODAD1, OGA, OGFOD2, OGFR, OPA3, OPRL1, ORAI2, ORAI3, OS9, OSBPL2, OSBPL7, OSCAR, OSGIN1, OST4, OTUB1, OTUD7B, OVOL1, P2RX2, P2RY11, P2RY2, P2RY6, P4HB, PA2G4, PABPN1, PABPN1L, PACS1, PACS2, PACSIN3, PAF1, PAFAH1B3, PAGR1, PAK2, PAK4, PALM3, PANK2, PAQR6, PARP10, PARP4, PATZ1, PAX8, PAXX, PBX2, PBXIP1, PC, PCBP1, PCBP2, PCGF1, PCGF3, PCK1, PCK2, PCMTD1, PCNT, PCNX3, PDAP1, PDE2A, PDE6B, PDE8A, PDE9A, PDK2, PDLIM7, PDPK1, PDXDC1, PDXK, PEAK3, PEDS1, PEDS1-UBE2V1, PELI3, PEX10, PEX11B, PEX16, PFDN5, PFKFB3, PFKL, PFN1, PGAM2, PGAM5, PHACTR3, PHB1, PHB2, PHF19, PHF2, PHF23, PHKG2, PHLDA3, PHLDB1, PHOSPHO1, PHOX2A, PHPT1, PHYKPL, PI4KB, PIANP, PIAS3, PIERCE1, PIEZO1, PIGQ, PIH1D1, PIK3R2, PILRA, PILRB, PIP4P2, PIP5K1A, PIP5KL1, PITPNA, PITPNC1, PITPNM2, PKD1, PKD1L3, PKM, PKN1, PKN3, PKP1, PKP3, PKP4, PLA2G15, PLCB3, PLCG1, PLD3, PLD4, PLEC, PLEKHA6, PLEKHG2, PLEKHG4B, PLEKHG5, PLEKHM1, PLK2, PLOD3, PLPPR2, PLXNA4, PLXNB3, PMEPA1, PML, PNKP, PNN, PNPLA7, PNPO, PODNL1, POFUT2, POGZ, POLA2, POLD1, POLD4, POLE, POLG2, POLL, POLM, POLR1D, POLR1G, POLR2A, POLR2E, POLR2H, POLR2I, POLR2J, POLR2J2, POLR3C, POM121, POM121C, POMP, POMT1, PPAN, PPDPF, PPFIA1, PPFIA3, PPIB, PPIL2, PPM1G, PPP1CA, PPP1R11, PPP1R12C, PPP1R13L, PPP1R14B, PPP1R16A, PPP1R35, PPP1R37, PPP1R9B, PPP2R1A, PPP2R5D, PPP3CB, PPP4C, PPP5C, PRDX2, PRDX3, PRELID1, PRELID3B, PRKAR1A, PRKAR1B, PRKCA, PRKD2, PRKRIP1, PRMT1, PRMT2, PRMT2IP, PRMT5, PROSER3, PRPF19, PRPF3, PRPF31, PRPF40B, PRPF6, PRPF8, PRR11, PRR12, PRR15L, PRR29, PRR7, PRRC2B, PRRG2, PRRT2, PRSS22, PRSS36, PRSS53, PRSS8, PRUNE1, PRX, PRXL2B, PSCA, PSEN1, PSKH1, PSMA7, PSMB10, PSMB4, PSMB5, PSMC3, PSMC5, PSMD12, PSMD4, PSMD7, PSME1, PSME2, PSMG1, PSMG3, PSRC1, PSTPIP1, PTBP1, PTGDS, PTGER1, PTGES3, PTK2, PTK6, PTMA, PTOV1, PTPA, PTPN18, PTPN23, PTPN6, PTPN7, PTPN9, PTPRCAP, PTPRE, PTPRF, PTPRN2, PTRH1, PTRH2, PUF60, PUM1, PUS1, PVRIG, PWP2, PXMP2, PXN, PYCARD, PYCR3, PYGM, PYGO2, QPCTL, QPRT, QTGAL, RAB11FIP3, RAB1B, RAB22A, RAB24, RAB2B, RAB30, RAB40C, RAB5B, RAB8B, RABEP2, RABGAP1, RABL6, RACK1, RAD23A, RAD9A, RAE1, RAI1, RALGDS, RAP2C, RARG, RARS1, RASA4, RASGRP2, RASGRP4, RASSF7, RAVER1, RBAK, RBAK-RBAKDN, RBBP8NL, RBM38, RBM4, RBM47, RBM4B, RBM8A, RC3H2, RCC1, RCC2, RCCD1, RCE1, RDH13, REC8, RECQL4, RECQL5, REL, RELA, RELT, REM2, RER1, REX1BD, REXO4, RFX5, RFXANK, RGS10, RGS16, RGS19, RGS3, RGS9, RHBDL1, RHNO1, RHOBTB2, RHOD, RHOT2, RHPN1, RIMS4, RIN1, RIPOR1, RMND5B, RNASEH2A, RNASEH2C, RNASEK, RNF114, RNF115, RNF121, RNF166, RNF167, RNF169, RNF208, RNF213, RNF223, RNF224, RNF31, RNF39, RNF40, RNF41, RNF43, RNF5, ROGDI, ROM1, RPGRIP1, RPH3AL, RPL12, RPL13, RPL13A, RPL18, RPL23A, RPL30, RPL35, RPL41, RPL7A, RPL8, RPRD1B, RPRD2, RPS11, RPS14, RPS16, RPS19BP1, RPS2, RPS21, RPS24, RPS25, RPS27, RPS5, RPS6KB2, RPS9, RRAS, RRBP1, RRM2B, RRN3, RRP36, RRS1, RSPH9, RTEL1, RTN4RL1, RUFY1, RUMY2, RUNDC3A, RUSC1, RUVBL2, RXRA, S100A11, S100A13, SAC3D1, SACK1E, SACK1H, SAE1, SALL2, SAMD10, SAMD14, SAMD4B, SAP18, SAP25, SAP30BP, SAPCD2, SARS2, SART1, SBNO2, SCAF1, SCAF11, SCAMP2, SCAMP3, SCD, SCLY, SCN1B, SCN4A, SCNM1, SCNN1A, SCRIB, SCRN2, SCYL1, SDHAF1, SDR39U1, SEC16A, SELENBP1, SELENON, SELENOS, SELENOW, SEMA4B, SEMA4C, SEMA6C, SENP3, SEPTIN1, SEPTIN9, SERINC2, SERPINE1, SERPINF2, SERPINH1, SERTAD3, SET, SETD1A, SETD1B, SETD5, SETDB1, SETX, SF1, SF3B2, SFXN1, SFXN3, SFXN4, SFXN5, SGCA, SGCG, SGPP2, SGSM2, SH2B1, SH3BGRL3, SH3BP5L, SH3GL1, SH3GLB2, SHANK1, SHARPIN, SHC1, SHKBP1, SHMT2, SIGIRR, SIK1, SIKE1, SIL1, SIN3A, SIPA1, SIPA1L3, SIRT6, SIVA1, SIX5, SKA3, SKIC2, SLC10A1, SLC11A1, SLC12A4, SLC12A7, SLC12A9, SLC16A3, SLC17A7, SLC17A9, SLC22A12, SLC22A31, SLC25A10, SLC25A11, SLC25A19, SLC25A24, SLC25A45, SLC26A9, SLC27A3, SLC27A4, SLC27A5, SLC28A1, SLC29A2, SLC29A4, SLC2A4RG, SLC33A2, SLC34A3, SLC35A4, SLC35B1, SLC35B2, SLC35C1, SLC35G2, SLC35H1, SLC37A4, SLC38A10, SLC38A12, SLC39A1, SLC39A13, SLC39A4, SLC3A2, SLC4A2, SLC4A5, SLC50A1, SLC6A19, SLC6A8, SLC75A1, SLC7A5, SLC8A2, SLC9A3, SLCO4A1, SLURP1, SLX1A, SLX1B, SMARCC2, SMARCD1, SMARCD2, SMARCD3, SMG5, SMG7, SMG8, SMG9, SMIM5, SMURF1, SMURF2, SNAI3, SNAP47, SNF8, SNRNP200, SNRNP70, SNRPD2, SNX1, SNX11, SNX15, SNX17, SNX22, SNX27, SNX30, SNX32, SNX33, SNX6, SNX8, SON, SOX13, SOX18, SP2, SP3, SP6, SPACA4, SPACDR, SPAG5, SPAG7, SPATA20, SPATA2L, SPATA33, SPATC1L, SPDYC, SPDYE2, SPDYE2B, SPEF1, SPEG, SPG21, SPG7, SPIB, SPINT2, SPIRE2, SPMIP6, SPNS2, SPOP, SPOUT1, SPPL2A, SPRYD3, SPSB2, SPSB3, SPTAN1, SPTBN2, SPTBN4, SPTLC1, SQSTM1, SRA1, SREBF1, SREK1, SRMS, SRP68, SRP9, SRPK3, SRRM2, SRRM3, SRRT, SRSF1, SS18L1, SSBP4, SSC5D, SSH3, SSNA1, SSR4, ST20-MTHFS, ST6GALNAC2, ST6GALNAC4, ST6GALNAC6, STAC3, STAG3, STAP2, STARD10, STAT1, STAT6, STC2, STIP1, STK11IP, STK25, STKLD1, STMN3, STOML1, STPG3, STRADA, STRBP, STRN3, STRN4, STUB1, STX10, STX16, STX1B, STX5, STX6, STXBP1, STYXL1, SULF1, SULT1A3, SULT2B1, SUMO3, SUPT20H, SUPT4H1, SURF1, SURF2, SURF4, SURF6, SV2A, SYCE2, SYCN, SYN1, SYNCRIP, SYNE4, SYNGAP1, SYNGR2, SYNGR3, SYNGR4, SYT12, SYTL1, SYTL2, SYVN1, TAC4, TADA3, TAF1, TAF15, TAF6, TANC2, TAOK2, TAPBPL, TARBP2, TARDBP, TARS2, TAX1BP3, TBC1D10B, TBC1D10C, TBC1D17, TBC1D2, TBC1D24, TBC1D9, TBC1D9B, TBCB, TBKBP1, TBL3, TBX21, TBX6, TCEA2, TCEAL3, TCF25, TCF7L1, TCFL5, TCHH, TCIRG1, TEAD2, TECR, TEDC1, TEDC2, TEKTIP1, TELO2, TEN1, TESMIN, TET3, TEX22, TFAP2C, TFF1, TFPT, TFR2, TGFB1, TGOLN2, THAP2, THAP8, THEM5, THEM6, THOC6, THPO, THTPA, TIAL1, TICRR, TIGD3, TIGD5, TIMM13, TIMM22, TIMM29, TINF2, TIPE2, TIPIN, TK1, TLCD1, TLCD3B, TLE3, TLK2, TLN1, TM6SF1, TM7SF2, TM9SF1, TMC4, TMED1, TMED9, TMEM120A, TMEM127, TMEM134, TMEM141, TMEM143, TMEM147, TMEM184A, TMEM190, TMEM198, TMEM203, TMEM205, TMEM208, TMEM219, TMEM238, TMEM242, TMEM266, TMEM87B, TMEM92, TMEM94, TMOD4, TMPRSS2, TMPRSS3, TMPRSS9, TMUB1, TNFRSF10B, TNFRSF12A, TNFRSF25, TNFRSF6B, TNNT2, TNPO2, TNRC18, TNRC6B, TNRC6C, TNXB, TOB1, TOB2, TOMM40, TONSL, TOP6BL, TOR1A, TOR1B, TOR4A, TOX4, TP53, TPBG, TPCN1, TPCN2, TPD52L2, TPI1, TPPP, TPRN, TPT1, TRAF2, TRAF7, TRAPPC1, TRAPPC10, TRAPPC14, TRAPPC2L, TRAPPC4, TRAPPC6A, TRAPPC9, TRERF1, TRIB1, TRIM11, TRIM14, TRIM25, TRIM28, TRIM32, TRIM33, TRIM4, TRIM41, TRIM46, TRIM56, TRIM65, TRIM7, TRIP13, TRIP6, TRIR, TRMT11, TRMT2A, TRMT61A, TROAP, TRPM4, TRPM7, TRPT1, TSC22D4, TSEN34, TSEN54, TSGA10IP, TSKS, TSKU, TSNARE1, TSPAN14, TSPAN3, TSPAN31, TSPAN4, TSPOAP1, TSR3, TSSK4, TTC16, TTC39A, TTI1, TTLL6, TTYH1, TUBA1C, TUBA3E, TUBB1, TUBB3, TUBB4B, TUFT1, TULP3, TUT1, TVP23B, TXNDC17, TXNIP, U2AF1L4, U2AF2, UAP1L1, UBB, UBC, UBE2D3, UBE2G2, UBE2I, UBE2J2, UBE2M, UBE2S, UBE2V1, UBE2Z, UBE3C, UBQLN1, UBR5, UBR7, UBTF, UBXN11, UCKL1, UCP2, UFSP1, ULK1, ULK3, UNC93B1, UNK, UNKL, UPK2, UPK3BL1, UQCC2, USP11, USP16, USP22, USP35, USP5, USP50, USP54, USPL1, UTP18, UTP4, VAC14, VAPB, VEGFB, VEZF1, VGF, VKORC1, VMP1, VPS28, VPS4A, VPS72, VPS9D1, VRK3, VSIG10, VSIG10L, VWA5B2, WASHC1, WASHC5, WBP1, WBP1L, WDR24, WDR26, WDR27, WDR37, WDR4, WDR43, WDR62, WDR73, WDR81, WDR83, WDR90, WFIKKN1, WHR1, WIPI1, WNK2, WNK4, WNT3A, WRAP53, WSB2, WWP1, XBP1, XIAP, XPOT, XYLT2, YBEY, YIF1A, YIF1B, YIPF2, YJEFN3, YJU2, YPEL1, YPEL3, YTHDF1, YWHAZ, YY1AP1, ZACN, ZAN, ZBP1, ZBTB1, ZBTB20, ZBTB25, ZBTB32, ZBTB4, ZBTB42, ZBTB45, ZBTB46, ZBTB7A, ZBTB7B, ZBTB9, ZC3H10, ZC3H12A, ZC3H18, ZC3H4, ZCWPW1, ZDHHC11, ZDHHC12, ZDHHC20, ZDHHC24, ZER1, ZFC3H1, ZFHX2, ZFHX3, ZFP36, ZFP36L1, ZFP41, ZFPM1, ZFTRAF1, ZGPAT, ZHX1, ZHX2, ZHX3, ZKSCAN2, ZMIZ1, ZMYM3, ZNF124, ZNF16, ZNF160, ZNF217, ZNF251, ZNF274, ZNF276, ZNF324, ZNF34, ZNF384, ZNF398, ZNF425, ZNF444, ZNF446, ZNF462, ZNF467, ZNF48, ZNF480, ZNF512B, ZNF513, ZNF517, ZNF524, ZNF572, ZNF574, ZNF575, ZNF580, ZNF581, ZNF584, ZNF592, ZNF609, ZNF623, ZNF628, ZNF629, ZNF646, ZNF668, ZNF672, ZNF687, ZNF692, ZNF7, ZNF707, ZNF710, ZNF740, ZNF747, ZNF768, ZNF778, ZNF784, ZNF786, ZNF787, ZNF791, ZNF808, ZNF865, ZNFX1, ZNHIT1, ZNHIT2, ZNRD2, ZNRF1, ZSCAN22, ZSWIM4
